Paper: PMC10642577
Gene lists read by software from the paper's tables and supplementary files (Rummagene). Names were converted to human gene symbols, whatever the organism studied; row order is not kept.

Column: fcell-11-1264552.nxml--m
Caption: ncRNAs have both positive and negative regulatory roles in m6A modification in GI cancer (**Table 4**)  ncRNAs modification on m6A of gastrointestinal cancersAnti-oncogeneMETTL3、IGF2BP2METTL3、YTHDF2METTL3ALKBH5OncogeneIGF2BP2YTHDF3FTOIGF2BP1YTHDF2
Genes (6): ALKBH5, HNRNPA2B1, METTL14, METTL3, YTHDC1, YTHDF2

Column: fcell-11-1264552.nxml--Role_in_cancer
Genes (7): ALKBH5, FTO, IGF2BP1, IGF2BP2, METTL3, YTHDF2, YTHDF3
